Paper: PMC11920188
Source: Rummagene, which extracts columns of genes from supplementary tables. Genes are given as human symbols even where the study used another organism, and not in the table's order.

Column: fgene-16-1560276.nxml-TABLE_1-Gene_symbol
Genes (7): DUSP22, IL4, IL6, MYC, RERE, RMI2, RTTN

Column: fgene-16-1560276.nxml-TABLE_2-Gene_symbol
Genes (18): BACH2, C17orf58, CAMKV, CASKIN2, CCAR2, DPPA4, DTWD1, FAM117B, ITPKA, KCNG2, METTL15, NCOA1, RBM5, RILPL2, SORCS1, TKFC, TNFAIP3, ZFP36L1
